Paper: PMC10753990
Source: Rummagene, which extracts columns of genes from supplementary tables. Genes are given as human symbols even where the study used another organism, and not in the table's order.

Column: fmicb-14-1257267.nxml--mRNA_gene_symbol
Caption: downregulated gene. The top 10 mRNAs that were up- and down-regulated are listed in **Table 3**  The top 10 upregulated and downregulated mRNAs in the PBMCs of ATB patients, compared to the HC groupCHI3L1IL1R2KCNJ15CYP4F2MMEMGAMTNFRSF10CIFIT3CXCL1CYP4F3FAM177BMADCAM1CSAG2FCRL2CABLES1C10orf114PRR20BNOS2FCRL1GSTM5
Genes (19): KCNJ15, CHI3L1, FCRL1, CSAG2, FCRL2, CXCL1, MME, CABLES1, NOS2, CYP4F2, TNFRSF10C, MADCAM1, PRR20B, MGAM, IFIT3, GSTM5, CYP4F3, FAM177B, IL1R2
